Gene lists read by software from the paper's tables and supplementary files (Rummagene). Names were converted to human gene symbols, whatever the organism studied; row order is not kept.

Genes (814): A1CF ABCA12 ABCA13 ABCA4 ABCA6 ABCA7 ABCB5 ABCC9 ABI3BP ABTB3 ACACB ACER1 ACSM1 ACSM4 ADAD1 ADAM2 ADAM28 ADAM29 ADAM32 ADAMDEC1 ADAMTS13 ADAMTS16 ADAMTS5 ADCY2 ADCY8 ADCY9 ADGRA2 ADGRD1 ADGRE1 ADGRL2 ADH1B ADH1C ADH6 ADH7 ADK ADRA1A AFM AFP AGBL1 AK7 AKNAD1 AKR1C1 AKR1C2 AKR1C4 AKR1C8 ALB ALOX12 ALPK2 ALX3 AMBN AMPD1 AMPD3 ANAPC16 ANGPTL3 ANK1 ANK3 ANKRD18A ANKRD24 ANKRD30B ANKS4B ANO4 ANXA13 ANXA2 AP1M2 AP2B1 APBA2 APCDD1L APLF APOB APOBEC1 AQP9 ARAP2 ARHGAP35 ARHGAP8 ARHGEF18 ATAD3C ATG9B ATP10B ATP11B ATP2C1 ATP6V1C2 ATP9B AXDND1 B3GNT3 B4GALNT2 BBS9 BLNK BSPH1 BTNL3 BTNL9 C11orf65 C12orf56 C14orf39 C16orf78 C1QL4 C1orf185 C7orf33 C8orf34 C9orf57 CABIN1 CACNG2 CACNG3 CAGE1 CAPSL CASP14 CATSPERZ CBLIF CBLN4 CCBE1 CCDC122 CCDC141 CCDC148 CCDC171 CCDC178 CCDC190 CCDC39 CCDC60 CCDC85A CCDC85C CCM2L CCNY CCR3 CD163L1 CD300E CD300LB CD300LD CD300LF CDC20B CDH12 CDH18 CDH19 CDH7 CDH9 CDKN2A CDYL2 CEACAM20 CEACAM7 CELF2 CERS3 CES1 CFAP206 CFAP20DC CFAP299 CFAP57 CFAP61 CFAP70 CFDP1 CFH CFHR1 CFHR2 CFHR4 CFTR CHAT CHN2 CHODL CHRM3 CHRNE CHRNG CIB3 CIDEA CLASRP CLC CLCA4 CLCN7 CLDN14 CLEC16A CLEC4C CLEC4D CLEC4E CLEC5A CLUL1 CLYBL CNMD CNN2 CNPY1 CNTN4 CNTN6 CNTNAP2 CNTNAP5 COBL COG5 COL12A1 COL22A1 COL24A1 COL26A1 COL6A5 COL6A6 COPG1 COX10 COX7B2 CPAMD8 CPNE4 CPNE7 CPNE8 CPQ CPT1A CPXM2 CR1 CR2 CRACDL CRACR2B CRB1 CRISP1 CSN3 CSTA CTNNA3 CXCL13 CYP11A1 CYP26C1 CYP2A13 CYP2A7 CYP2B6 CYP2C18 CYP2C9 CYP2F1 CYP3A4 CYP3A5 CYP3A7 CYP3A7-CYP3A51P CYP4A11 CYP4A22 CYP4B1 CYP4F22 DACH1 DAGLB DAO DAPP1 DBX1 DCDC1 DDN DDX10 DEFB119 DEFB123 DENND2C DHRS9 DHX36 DIS3L2 DLC1 DMBT1 DMC1 DMRT1 DNAAF11 DNAAF4 DNAH1 DNAH10 DNAH12 DNAH14 DNAH5 DNAH6 DNAH8 DNAH9 DNAJC5G DNMT3L DOCK2 DOCK3 DONSON DPPA2 DPPA3 DPYD DSC3 DSCAM DSG1 DSP DTWD2 EBF1 EBF3 EBNA1BP2 ECT2L EDIL3 EFCAB3 EFHB EGFLAM EGR3 ENDOV ENPEP ENTHD1 EPHA3 EPHA5 EPHA6 EPN2 EPPIN-WFDC6 ERCC1 ERG ERICH6 ERVV-2 ESM1 ESR1 ESRRG ETFBKMT ETS1 ETV1 EVC2 EVX1 EXD1 EXOC6B EYA1 EYA4 F13A1 FAM170A FAM227B FAM241A FAM81B FBXL13 FBXO10 FBXO41 FCAR FCER2 FCRL1 FCRL3 FGD4 FGF10 FGF12 FLG FLI1 FLNC FLT1 FLT3 FMN1 FOLH1 FPGT-TNNI3K FPR1 FPR2 FPR3 FREM1 FRK FRMD3 FSTL4 FTCDNL1 FYB1 GABRA4 GABRA6 GABRB1 GABRB2 GABRG2 GAK GALC GAPDHS GATA2 GATA3 GATA4 GATA6 GC GCGR GCNT2 GCSAML GFI1 GHR GIGYF2 GIMAP1-GIMAP5 GIP GLI2 GLIS1 GLT6D1 GNA15 GNG7 GNGT1 GP5 GPC5 GPR17 GPR78 GPX6 GRIN2A GRIN2B GRIN3A GRIN3B GRIP1 GRM1 GRM5 GRM7 GSDMA GTF3C1 GUCY2D GZMA GZMK GZMM HAS1 HAVCR1 HBE1 HBG2 HCK HCN1 HCRTR2 HEATR5A HEPACAM2 HEPHL1 HEXB HHLA2 HIP1 HK1 HLX HMX1 HNF4A HNF4G HOXA3 HOXB3 HOXD3 HRH1 HS3ST5 HS6ST3 HSF4 HSF5 HSPA12A HTN3 HTR1E HTR3E HTR4 HTR5A HTR7 HYAL4 IARS1 ICAM1 IDO2 IFI44 IGF1 IGF2BP1 IGHMBP2 IGSF11 IGSF23 IHH IKZF3 IL15 IL1R1 IL1RN IL22RA2 IL2RA IL31RA IL36B IL4R INPP5A INSRR IQCF1 IQCJ-SCHIP1 IQGAP2 IRAK3 IRF6 ITGAE ITGAL ITGAM ITGAX ITGB2 ITIH2 ITK ITPKA ITPR1 ITPRID1 ITPRIPL2 JAK3 JAML JSRP1 JUP KANK3 KASH5 KATNIP KBTBD12 KCNC1 KCNC2 KCND2 KCNH1 KCNH5 KCNIP1 KCNJ15 KCNJ3 KCNJ6 KCNU1 KDF1 KDM2A KDM4C KHDC4 KHDRBS2 KIAA0825 KIAA2012 KIF4B KIF6 KIR3DL3 KLB KLC3 KLK11 KLK3 KLK5 KLK9 KRT24 KRT25 KRT26 KRT27 KRT28 KSR2 LEUTX LHX6 LILRA1 LILRA2 LILRB1 LILRB2 LILRB3 LILRB4 LILRB5 LINGO2 LOXHD1 LRCOL1 LRRC3B LRRC56 LRRC71 LRRIQ3 LUZP2 LVRN LY75-CD302 LYLDT1 LYPD4 M1AP MAMDC2 MARCHF8 MARVELD2 MBNL2 MCM9 MECOM MGAT4C MGAT4D MIPOL1 MISP MMRN1 MORC1 MOXD1 MPP7 MROH2B MS4A15 MS4A2 MS4A6E MTLN MTOR MTUS2 MYO16 MYO1H MYOF MYRIP NANOGNB NEDD4L NEK10 NGEF NIBAN3 NKAIN2 NLRP11 NLRP13 NLRP3 NLRP4 NLRP5 NLRP7 NLRP8 NLRP9 NOBOX NPFFR2 NPNT NR5A2 NRG1 NRG3 NRG4 NSA2 NSMCE1 NSMCE2 NWD1 NXNL1 NXNL2 NXPE1 NXPE2 NXPH1 NXPH2 OCLN OLFM3 OOSP2 OPLAH OR2L13 OR51B5 OR51E1 OR9Q1 OSBPL10 OTOA OTP OTUD7A PCDHGA12 PCSK9 PDCD11 PDE7B PDXDC1 PGLYRP3 PIBF1 PIK3R5 PISD PKD1L2 PKD1L3 PLA2R1 PLAAT5 PLB1 PLCXD3 PLEKHA7 PLEKHG4B PLIN2 PNPLA5 POTEA POTED POTEH POU6F2 PROKR2 PRSS16 PRSS50 PSD3 PTPRQ PTPRT PXDNL PYHIN1 RAB37 RAD54L2 RAP1GAP2 RASEF RASGEF1C RASGRP3 RASSF1 RASSF6 RBFOX2 RBM20 RBM46 RBMS3 RBPJL RCAN2 RCAN3 REC114 RFPL4A RFTN1 RGSL1 RIMBP2 RIMS1 RNASE11 RNF212 RPAP1 RPH3A RPS10-NUDT3 RPTN RSPO2 RUFY4 RXFP2 SACK1B SACK1F SACK1H SATB2 SAXO1 SCAI SCGN SCN11A SEC14L4 SEPTIN9 SERGEF SERP1 SGCZ SH3BP4 SH3RF2 SHE SIGLEC11 SIGLEC7 SIGLEC8 SIGLEC9 SIK3 SIRPB2 SIRPD SIX5 SLAMF6 SLC13A5 SLC17A4 SLC22A24 SLC22A9 SLC24A2 SLC24A4 SLC26A3 SLC26A5 SLC26A8 SLC27A5 SLC29A2 SLC2A13 SLC2A14 SLC30A8 SLC34A3 SLC35F3 SLC35F4 SLC36A3 SLC39A12 SLC44A5 SLC5A11 SLC6A16 SLC9A9 SLC9C1 SLC9C2 SLCO1B1 SLCO1B3 SLCO2B1 SLCO6A1 SLFN12L SLFN13 SLFN14 SMCO1 SMR3B SNED1 SORCS1 SOX30 SPACA7 SPAG17 SPATA17 SPECC1L SPINK5 SPMAP2L SPMIP11 SPMIP9 ST6GALNAC3 ST8SIA6 STK32C STOM STPG2 SUMF1 SUN3 SYCP2L SYNPO2 SYNPR SYPL2 SYT10 SYT14 SYT9 TACC2 TAF1L TAFA2 TAFA4 TAFA5 TBC1D22A TBC1D32 TBR1 TDRD10 TDRD5 TDRD9 TFAP2E TFEC TGM6 TIAM2 TINAG TJP3 TLCD4 TLR6 TM4SF19 TMC1 TMEM132D TMEM150B TMEM176B TMEM221 TMEM266 TMEM45B TMPRSS11A TOPAZ1 TPH2 TPK1 TRHDE TRIM22 TRIM58 TRIM6 TRIML1 TRIML2 TRMT44 TRPM6 TSHZ2 TTC34 TTLL11 TVP23C-CDRT4 TXNDC9 UBAC2 UBR2 UGT2B11 UGT3A1 UGT3A2 UNC45B UNC5D UPK1A UTS2 VAX1 VGLL2 VPS13B VPS8 VSIG2 VSTM1 VSX1 VTI1A VWA3B WDR27 WDR7 WDR72 WFDC3 WFDC9 WHRN WWP2 XIRP2 XKR6 YAP1 ZC3H3 ZCWPW2 ZFP42 ZFPM2 ZFR2 ZIM2 ZIM3 ZNF257 ZNF385B ZNF534 ZNF618 ZNF678 ZNF679 ZNF729 ZNF804B ZNF831 ZNF98 ZPBP ZPBP2 ZPLD1 ZSCAN25
Column: vdae023_suppl_supplementary_table_s2.xlsx-DIPG-jsGRank-by-Q-Comp-top-1000-Gene

Genes (815): A1CF ABCA12 ABCA13 ABCA4 ABCA6 ABCA7 ABCB5 ABCC9 ABI3BP ABTB3 ACACB ACER1 ACSM1 ACSM4 ADAD1 ADAM2 ADAM28 ADAM29 ADAM32 ADAMDEC1 ADAMTS13 ADAMTS16 ADAMTS5 ADCY2 ADCY8 ADCY9 ADGRA2 ADGRD1 ADGRE1 ADGRL2 ADH1B ADH1C ADH6 ADH7 ADK ADRA1A AFM AFP AGBL1 AK7 AKNAD1 AKR1C1 AKR1C2 AKR1C4 AKR1C8 ALB ALOX12 ALPK2 ALX3 AMBN AMPD1 AMPD3 ANAPC16 ANGPTL3 ANK1 ANK3 ANKRD18A ANKRD24 ANKRD30B ANKS4B ANO4 ANXA13 ANXA2 AP1M2 AP2B1 APBA2 APCDD1L APLF APOB APOBEC1 AQP9 ARAP2 ARHGAP35 ARHGAP8 ARHGEF18 ATAD3C ATG9B ATP10B ATP11B ATP2C1 ATP6V1C2 ATP9B AXDND1 B3GNT3 B4GALNT2 BBS9 BLNK BSPH1 BTNL3 BTNL9 C11orf65 C12orf56 C14orf39 C16orf78 C1QL4 C1orf185 C2 C7orf33 C8orf34 C9orf57 CABIN1 CACNG2 CACNG3 CAGE1 CAPSL CASP14 CATSPERZ CBLIF CBLN4 CCBE1 CCDC122 CCDC141 CCDC148 CCDC171 CCDC178 CCDC190 CCDC39 CCDC60 CCDC85A CCDC85C CCM2L CCNY CCR3 CD163L1 CD300E CD300LB CD300LD CD300LF CDC20B CDH12 CDH18 CDH19 CDH7 CDH9 CDKN2A CDYL2 CEACAM20 CEACAM7 CELF2 CERS3 CES1 CFAP206 CFAP20DC CFAP299 CFAP57 CFAP61 CFAP70 CFDP1 CFH CFHR1 CFHR2 CFHR4 CFTR CHAT CHN2 CHODL CHRM3 CHRNE CHRNG CIB3 CIDEA CLASRP CLC CLCA4 CLCN7 CLDN14 CLEC16A CLEC4C CLEC4D CLEC4E CLEC5A CLUL1 CLYBL CNMD CNN2 CNPY1 CNTN4 CNTN6 CNTNAP2 CNTNAP5 COBL COG5 COL12A1 COL22A1 COL24A1 COL26A1 COL6A5 COL6A6 COPG1 COX10 COX7B2 CPAMD8 CPNE4 CPNE7 CPNE8 CPQ CPT1A CPXM2 CR1 CR2 CRACDL CRACR2B CRB1 CRISP1 CSN3 CSTA CTNNA3 CXCL13 CYP11A1 CYP26C1 CYP2A13 CYP2A7 CYP2B6 CYP2C18 CYP2C9 CYP2F1 CYP3A4 CYP3A5 CYP3A7 CYP3A7-CYP3A51P CYP4A11 CYP4A22 CYP4B1 CYP4F22 DACH1 DAGLB DAO DAPP1 DBX1 DCDC1 DDN DDX10 DEFB119 DEFB123 DENND2C DHRS9 DHX36 DIS3L2 DLC1 DMBT1 DMC1 DMRT1 DNAAF11 DNAAF4 DNAH1 DNAH10 DNAH12 DNAH14 DNAH5 DNAH6 DNAH8 DNAH9 DNAJC5G DNMT3L DOCK2 DOCK3 DONSON DPPA2 DPPA3 DPYD DSC3 DSCAM DSG1 DSP DTWD2 EBF1 EBF3 EBNA1BP2 ECT2L EDIL3 EFCAB3 EFHB EGFLAM EGR3 ENDOV ENPEP ENTHD1 EPHA3 EPHA5 EPHA6 EPN2 EPPIN-WFDC6 ERCC1 ERG ERICH6 ERVV-2 ESM1 ESR1 ESRRG ETFBKMT ETS1 ETV1 EVC2 EVX1 EXD1 EXOC6B EYA1 EYA4 F13A1 FAM170A FAM227B FAM241A FAM81B FBXL13 FBXO10 FBXO41 FCAR FCER2 FCRL1 FCRL3 FGD4 FGF10 FGF12 FLG FLI1 FLNC FLT1 FLT3 FMN1 FOLH1 FPGT-TNNI3K FPR1 FPR2 FPR3 FREM1 FRK FRMD3 FSTL4 FTCDNL1 FYB1 GABRA4 GABRA6 GABRB1 GABRB2 GABRG2 GAK GALC GAPDHS GATA2 GATA3 GATA4 GATA6 GC GCGR GCNT2 GCSAML GFI1 GHR GIGYF2 GIMAP1-GIMAP5 GIP GLI2 GLIS1 GLT6D1 GNA15 GNG7 GNGT1 GP5 GPC5 GPR17 GPR78 GPX6 GRIN2A GRIN2B GRIN3A GRIN3B GRIP1 GRM1 GRM5 GRM7 GSDMA GTF3C1 GUCY2D GZMA GZMK GZMM HAS1 HAVCR1 HBE1 HBG2 HCK HCN1 HCRTR2 HEATR5A HEPACAM2 HEPHL1 HEXB HHLA2 HIP1 HK1 HLX HMX1 HNF4A HNF4G HOXA3 HOXB3 HOXD3 HRH1 HS3ST5 HS6ST3 HSF4 HSF5 HSPA12A HTN3 HTR1E HTR3E HTR4 HTR5A HTR7 HYAL4 IARS1 ICAM1 IDO2 IFI44 IGF1 IGF2BP1 IGHMBP2 IGSF11 IGSF23 IHH IKZF3 IL15 IL1R1 IL1RN IL22RA2 IL2RA IL31RA IL36B IL4R INPP5A INSRR IQCF1 IQCJ-SCHIP1 IQGAP2 IRAK3 IRF6 ITGAE ITGAL ITGAM ITGAX ITGB2 ITIH2 ITK ITPKA ITPR1 ITPRID1 ITPRIPL2 JAK3 JAML JSRP1 JUP KANK3 KASH5 KATNIP KBTBD12 KCNC1 KCNC2 KCND2 KCNH1 KCNH5 KCNIP1 KCNJ15 KCNJ3 KCNJ6 KCNU1 KDF1 KDM2A KDM4C KHDC4 KHDRBS2 KIAA0825 KIAA2012 KIF4B KIF6 KIR3DL3 KLB KLC3 KLK11 KLK3 KLK5 KLK9 KRT24 KRT25 KRT26 KRT27 KRT28 KSR2 LEUTX LHX6 LILRA1 LILRA2 LILRB1 LILRB2 LILRB3 LILRB4 LILRB5 LINGO2 LOXHD1 LRCOL1 LRRC3B LRRC56 LRRC71 LRRIQ3 LUZP2 LVRN LY75-CD302 LYLDT1 LYPD4 M1AP MAMDC2 MARCHF8 MARVELD2 MBNL2 MCM9 MECOM MGAT4C MGAT4D MIPOL1 MISP MMRN1 MORC1 MOXD1 MPP7 MROH2B MS4A15 MS4A2 MS4A6E MTLN MTOR MTUS2 MYO16 MYO1H MYOF MYRIP NANOGNB NEDD4L NEK10 NGEF NIBAN3 NKAIN2 NLRP11 NLRP13 NLRP3 NLRP4 NLRP5 NLRP7 NLRP8 NLRP9 NOBOX NPFFR2 NPNT NR5A2 NRG1 NRG3 NRG4 NSA2 NSMCE1 NSMCE2 NWD1 NXNL1 NXNL2 NXPE1 NXPE2 NXPH1 NXPH2 OCLN OLFM3 OOSP2 OPLAH OR2L13 OR51B5 OR51E1 OR9Q1 OSBPL10 OTOA OTP OTUD7A PCDHGA12 PCSK9 PDCD11 PDE7B PDXDC1 PGLYRP3 PIBF1 PIK3R5 PISD PKD1L2 PKD1L3 PLA2R1 PLAAT5 PLB1 PLCXD3 PLEKHA7 PLEKHG4B PLIN2 PNPLA5 POTEA POTED POTEH POU6F2 PROKR2 PRSS16 PRSS50 PSD3 PTPRQ PTPRT PXDNL PYHIN1 RAB37 RAD54L2 RAP1GAP2 RASEF RASGEF1C RASGRP3 RASSF1 RASSF6 RBFOX2 RBM20 RBM46 RBMS3 RBPJL RCAN2 RCAN3 REC114 RFPL4A RFTN1 RGSL1 RIMBP2 RIMS1 RNASE11 RNF212 RPAP1 RPH3A RPS10-NUDT3 RPTN RSPO2 RUFY4 RXFP2 SACK1B SACK1F SACK1H SATB2 SAXO1 SCAI SCGN SCN11A SEC14L4 SEPTIN9 SERGEF SERP1 SGCZ SH3BP4 SH3RF2 SHE SIGLEC11 SIGLEC7 SIGLEC8 SIGLEC9 SIK3 SIRPB2 SIRPD SIX5 SLAMF6 SLC13A5 SLC17A4 SLC22A24 SLC22A9 SLC24A2 SLC24A4 SLC26A3 SLC26A5 SLC26A8 SLC27A5 SLC29A2 SLC2A13 SLC2A14 SLC30A8 SLC34A3 SLC35F3 SLC35F4 SLC36A3 SLC39A12 SLC44A5 SLC5A11 SLC6A16 SLC9A9 SLC9C1 SLC9C2 SLCO1B1 SLCO1B3 SLCO2B1 SLCO6A1 SLFN12L SLFN13 SLFN14 SMCO1 SMR3B SNED1 SORCS1 SOX30 SPACA7 SPAG17 SPATA17 SPECC1L SPINK5 SPMAP2L SPMIP11 SPMIP9 ST6GALNAC3 ST8SIA6 STK32C STOM STPG2 SUMF1 SUN3 SYCP2L SYNPO2 SYNPR SYPL2 SYT10 SYT14 SYT9 TACC2 TAF1L TAFA2 TAFA4 TAFA5 TBC1D22A TBC1D32 TBR1 TDRD10 TDRD5 TDRD9 TFAP2E TFEC TGM6 TIAM2 TINAG TJP3 TLCD4 TLR6 TM4SF19 TMC1 TMEM132D TMEM150B TMEM176B TMEM221 TMEM266 TMEM45B TMPRSS11A TOPAZ1 TPH2 TPK1 TRHDE TRIM22 TRIM58 TRIM6 TRIML1 TRIML2 TRMT44 TRPM6 TSHZ2 TTC34 TTLL11 TVP23C-CDRT4 TXNDC9 UBAC2 UBR2 UGT2B11 UGT3A1 UGT3A2 UNC45B UNC5D UPK1A UTS2 VAX1 VGLL2 VPS13B VPS8 VSIG2 VSTM1 VSX1 VTI1A VWA3B WDR27 WDR7 WDR72 WFDC3 WFDC9 WHRN WWP2 XIRP2 XKR6 YAP1 ZC3H3 ZCWPW2 ZFP42 ZFPM2 ZFR2 ZIM2 ZIM3 ZNF257 ZNF385B ZNF534 ZNF618 ZNF678 ZNF679 ZNF729 ZNF804B ZNF831 ZNF98 ZPBP ZPBP2 ZPLD1 ZSCAN25
Column: vdae023_suppl_supplementary_table_s2.xlsx-DIPG-jsGRank-by-Q-top-1000-C2-Unnamed_1

Genes (815): A1CF ABCA12 ABCA13 ABCA4 ABCA6 ABCA7 ABCB5 ABCC9 ABI3BP ABTB3 ACACB ACER1 ACSM1 ACSM4 ADAD1 ADAM2 ADAM28 ADAM29 ADAM32 ADAMDEC1 ADAMTS13 ADAMTS16 ADAMTS5 ADCY2 ADCY8 ADCY9 ADGRA2 ADGRD1 ADGRE1 ADGRL2 ADH1B ADH1C ADH6 ADH7 ADK ADRA1A AFM AFP AGBL1 AK7 AKNAD1 AKR1C1 AKR1C2 AKR1C4 AKR1C8 ALB ALOX12 ALPK2 ALX3 AMBN AMPD1 AMPD3 ANAPC16 ANGPTL3 ANK1 ANK3 ANKRD18A ANKRD24 ANKRD30B ANKS4B ANO4 ANXA13 ANXA2 AP1M2 AP2B1 APBA2 APCDD1L APLF APOB APOBEC1 AQP9 ARAP2 ARHGAP35 ARHGAP8 ARHGEF18 ATAD3C ATG9B ATP10B ATP11B ATP2C1 ATP6V1C2 ATP9B AXDND1 B3GNT3 B4GALNT2 BBS9 BLNK BSPH1 BTNL3 BTNL9 C11orf65 C12orf56 C14orf39 C16orf78 C1QL4 C1orf185 C5 C7orf33 C8orf34 C9orf57 CABIN1 CACNG2 CACNG3 CAGE1 CAPSL CASP14 CATSPERZ CBLIF CBLN4 CCBE1 CCDC122 CCDC141 CCDC148 CCDC171 CCDC178 CCDC190 CCDC39 CCDC60 CCDC85A CCDC85C CCM2L CCNY CCR3 CD163L1 CD300E CD300LB CD300LD CD300LF CDC20B CDH12 CDH18 CDH19 CDH7 CDH9 CDKN2A CDYL2 CEACAM20 CEACAM7 CELF2 CERS3 CES1 CFAP206 CFAP20DC CFAP299 CFAP57 CFAP61 CFAP70 CFDP1 CFH CFHR1 CFHR2 CFHR4 CFTR CHAT CHN2 CHODL CHRM3 CHRNE CHRNG CIB3 CIDEA CLASRP CLC CLCA4 CLCN7 CLDN14 CLEC16A CLEC4C CLEC4D CLEC4E CLEC5A CLUL1 CLYBL CNMD CNN2 CNPY1 CNTN4 CNTN6 CNTNAP2 CNTNAP5 COBL COG5 COL12A1 COL22A1 COL24A1 COL26A1 COL6A5 COL6A6 COPG1 COX10 COX7B2 CPAMD8 CPNE4 CPNE7 CPNE8 CPQ CPT1A CPXM2 CR1 CR2 CRACDL CRACR2B CRB1 CRISP1 CSN3 CSTA CTNNA3 CXCL13 CYP11A1 CYP26C1 CYP2A13 CYP2A7 CYP2B6 CYP2C18 CYP2C9 CYP2F1 CYP3A4 CYP3A5 CYP3A7 CYP3A7-CYP3A51P CYP4A11 CYP4A22 CYP4B1 CYP4F22 DACH1 DAGLB DAO DAPP1 DBX1 DCDC1 DDN DDX10 DEFB119 DEFB123 DENND2C DHRS9 DHX36 DIS3L2 DLC1 DMBT1 DMC1 DMRT1 DNAAF11 DNAAF4 DNAH1 DNAH10 DNAH12 DNAH14 DNAH5 DNAH6 DNAH8 DNAH9 DNAJC5G DNMT3L DOCK2 DOCK3 DONSON DPPA2 DPPA3 DPYD DSC3 DSCAM DSG1 DSP DTWD2 EBF1 EBF3 EBNA1BP2 ECT2L EDIL3 EFCAB3 EFHB EGFLAM EGR3 ENDOV ENPEP ENTHD1 EPHA3 EPHA5 EPHA6 EPN2 EPPIN-WFDC6 ERCC1 ERG ERICH6 ERVV-2 ESM1 ESR1 ESRRG ETFBKMT ETS1 ETV1 EVC2 EVX1 EXD1 EXOC6B EYA1 EYA4 F13A1 FAM170A FAM227B FAM241A FAM81B FBXL13 FBXO10 FBXO41 FCAR FCER2 FCRL1 FCRL3 FGD4 FGF10 FGF12 FLG FLI1 FLNC FLT1 FLT3 FMN1 FOLH1 FPGT-TNNI3K FPR1 FPR2 FPR3 FREM1 FRK FRMD3 FSTL4 FTCDNL1 FYB1 GABRA4 GABRA6 GABRB1 GABRB2 GABRG2 GAK GALC GAPDHS GATA2 GATA3 GATA4 GATA6 GC GCGR GCNT2 GCSAML GFI1 GHR GIGYF2 GIMAP1-GIMAP5 GIP GLI2 GLIS1 GLT6D1 GNA15 GNG7 GNGT1 GP5 GPC5 GPR17 GPR78 GPX6 GRIN2A GRIN2B GRIN3A GRIN3B GRIP1 GRM1 GRM5 GRM7 GSDMA GTF3C1 GUCY2D GZMA GZMK GZMM HAS1 HAVCR1 HBE1 HBG2 HCK HCN1 HCRTR2 HEATR5A HEPACAM2 HEPHL1 HEXB HHLA2 HIP1 HK1 HLX HMX1 HNF4A HNF4G HOXA3 HOXB3 HOXD3 HRH1 HS3ST5 HS6ST3 HSF4 HSF5 HSPA12A HTN3 HTR1E HTR3E HTR4 HTR5A HTR7 HYAL4 IARS1 ICAM1 IDO2 IFI44 IGF1 IGF2BP1 IGHMBP2 IGSF11 IGSF23 IHH IKZF3 IL15 IL1R1 IL1RN IL22RA2 IL2RA IL31RA IL36B IL4R INPP5A INSRR IQCF1 IQCJ-SCHIP1 IQGAP2 IRAK3 IRF6 ITGAE ITGAL ITGAM ITGAX ITGB2 ITIH2 ITK ITPKA ITPR1 ITPRID1 ITPRIPL2 JAK3 JAML JSRP1 JUP KANK3 KASH5 KATNIP KBTBD12 KCNC1 KCNC2 KCND2 KCNH1 KCNH5 KCNIP1 KCNJ15 KCNJ3 KCNJ6 KCNU1 KDF1 KDM2A KDM4C KHDC4 KHDRBS2 KIAA0825 KIAA2012 KIF4B KIF6 KIR3DL3 KLB KLC3 KLK11 KLK3 KLK5 KLK9 KRT24 KRT25 KRT26 KRT27 KRT28 KSR2 LEUTX LHX6 LILRA1 LILRA2 LILRB1 LILRB2 LILRB3 LILRB4 LILRB5 LINGO2 LOXHD1 LRCOL1 LRRC3B LRRC56 LRRC71 LRRIQ3 LUZP2 LVRN LY75-CD302 LYLDT1 LYPD4 M1AP MAMDC2 MARCHF8 MARVELD2 MBNL2 MCM9 MECOM MGAT4C MGAT4D MIPOL1 MISP MMRN1 MORC1 MOXD1 MPP7 MROH2B MS4A15 MS4A2 MS4A6E MTLN MTOR MTUS2 MYO16 MYO1H MYOF MYRIP NANOGNB NEDD4L NEK10 NGEF NIBAN3 NKAIN2 NLRP11 NLRP13 NLRP3 NLRP4 NLRP5 NLRP7 NLRP8 NLRP9 NOBOX NPFFR2 NPNT NR5A2 NRG1 NRG3 NRG4 NSA2 NSMCE1 NSMCE2 NWD1 NXNL1 NXNL2 NXPE1 NXPE2 NXPH1 NXPH2 OCLN OLFM3 OOSP2 OPLAH OR2L13 OR51B5 OR51E1 OR9Q1 OSBPL10 OTOA OTP OTUD7A PCDHGA12 PCSK9 PDCD11 PDE7B PDXDC1 PGLYRP3 PIBF1 PIK3R5 PISD PKD1L2 PKD1L3 PLA2R1 PLAAT5 PLB1 PLCXD3 PLEKHA7 PLEKHG4B PLIN2 PNPLA5 POTEA POTED POTEH POU6F2 PROKR2 PRSS16 PRSS50 PSD3 PTPRQ PTPRT PXDNL PYHIN1 RAB37 RAD54L2 RAP1GAP2 RASEF RASGEF1C RASGRP3 RASSF1 RASSF6 RBFOX2 RBM20 RBM46 RBMS3 RBPJL RCAN2 RCAN3 REC114 RFPL4A RFTN1 RGSL1 RIMBP2 RIMS1 RNASE11 RNF212 RPAP1 RPH3A RPS10-NUDT3 RPTN RSPO2 RUFY4 RXFP2 SACK1B SACK1F SACK1H SATB2 SAXO1 SCAI SCGN SCN11A SEC14L4 SEPTIN9 SERGEF SERP1 SGCZ SH3BP4 SH3RF2 SHE SIGLEC11 SIGLEC7 SIGLEC8 SIGLEC9 SIK3 SIRPB2 SIRPD SIX5 SLAMF6 SLC13A5 SLC17A4 SLC22A24 SLC22A9 SLC24A2 SLC24A4 SLC26A3 SLC26A5 SLC26A8 SLC27A5 SLC29A2 SLC2A13 SLC2A14 SLC30A8 SLC34A3 SLC35F3 SLC35F4 SLC36A3 SLC39A12 SLC44A5 SLC5A11 SLC6A16 SLC9A9 SLC9C1 SLC9C2 SLCO1B1 SLCO1B3 SLCO2B1 SLCO6A1 SLFN12L SLFN13 SLFN14 SMCO1 SMR3B SNED1 SORCS1 SOX30 SPACA7 SPAG17 SPATA17 SPECC1L SPINK5 SPMAP2L SPMIP11 SPMIP9 ST6GALNAC3 ST8SIA6 STK32C STOM STPG2 SUMF1 SUN3 SYCP2L SYNPO2 SYNPR SYPL2 SYT10 SYT14 SYT9 TACC2 TAF1L TAFA2 TAFA4 TAFA5 TBC1D22A TBC1D32 TBR1 TDRD10 TDRD5 TDRD9 TFAP2E TFEC TGM6 TIAM2 TINAG TJP3 TLCD4 TLR6 TM4SF19 TMC1 TMEM132D TMEM150B TMEM176B TMEM221 TMEM266 TMEM45B TMPRSS11A TOPAZ1 TPH2 TPK1 TRHDE TRIM22 TRIM58 TRIM6 TRIML1 TRIML2 TRMT44 TRPM6 TSHZ2 TTC34 TTLL11 TVP23C-CDRT4 TXNDC9 UBAC2 UBR2 UGT2B11 UGT3A1 UGT3A2 UNC45B UNC5D UPK1A UTS2 VAX1 VGLL2 VPS13B VPS8 VSIG2 VSTM1 VSX1 VTI1A VWA3B WDR27 WDR7 WDR72 WFDC3 WFDC9 WHRN WWP2 XIRP2 XKR6 YAP1 ZC3H3 ZCWPW2 ZFP42 ZFPM2 ZFR2 ZIM2 ZIM3 ZNF257 ZNF385B ZNF534 ZNF618 ZNF678 ZNF679 ZNF729 ZNF804B ZNF831 ZNF98 ZPBP ZPBP2 ZPLD1 ZSCAN25
Column: vdae023_suppl_supplementary_table_s2.xlsx-DIPG-jsGRank-by-Q-top-1000-C5-Unnamed_1

Genes (740): ABCA7 ABHD17A ACP4 ACRBP ACTL7B ACY3 ADAMTS13 ADAMTSL3 ADGRB1 ADGRE1 ADGRE3 ADH1C ADM ADM5 ADRA1A AGXT2 AJM1 ALDH3B2 ALOX12 AMH AMIGO3 ANHX ANK1 ANKRD30A ANP32D ANXA2R AQP12B AQP8 ARC ARHGAP25 ARHGAP45 ARHGAP8 ARHGAP9 ARHGEF17 ARPC1B ARRDC1 ARSI ASB6 ASIC4 ASPG ATAD3C ATP4A ATP8B3 AXIN2 AZU1 BAGE BAGE3 BAIAP2 BAIAP2L1 BCL2L11 BEGAIN BEST2 BHLHA9 BNC1 BRICD5 BSG BTNL8 C17orf107 C1QL4 C1QTNF1 C5AR2 C9orf152 C9orf57 CABS1 CALN1 CAPN11 CASP10 CATSPERZ CAVIN3 CCDC154 CCDC177 CCDC8 CCDC85C CCT8L2 CD14 CD1B CD1E CD22 CD37 CDH12 CEACAM16 CELF4 CELSR3 CES3 CFB CFD CGB2 CGB3 CGB5 CGB8 CHTF18 CHTOP CIB3 CLASRP CLDN11 CLDN23 CLDN5 CLEC17A CLEC4C CLIC1 CLIC3 CLMP CLPTM1L CLUL1 CNFN CNMD COL18A1 COL20A1 COL24A1 COL6A3 COPG1 CORO6 COX7B2 COXFA4L2 CPAMD8 CPNE5 CPNE7 CPT1C CRB3 CREB3L3 CRK CRP CTAGE1 CTDSP1 CTHRC1 CTSG CUL7 CXCL12 CXCR4 CYBA CYP26C1 CYP2B6 CYP2E1 CYP2F1 CYP4B1 CYSRT1 DEFB131A DIP2C DMKN DMRTC2 DNAAF1 DNAH17 DNAH3 DNAJC28 DNAJC5G DNASE1L2 DNLZ DOC2A DOCK6 DPEP2 DPEP3 DPPA2 DPPA3 DPPA4 DPRX DRD4 DRD5 DSG1 DUSP22 DYNC2I1 EFNB2 EGR3 EIF3B ELANE ENC1 EPCAM EPHA10 EPHX3 EPPIN EPPIN-WFDC6 EPPK1 EPS8L1 EPS8L2 ERICH4 ERVV-1 ERVV-2 ESR1 ESRP2 ESRRG ESYT3 EVA1B EYA1 F2RL1 F2RL3 FABP5 FAM174C FAM187B FAM209A FAM209B FAM217B FAM50B FBXL16 FCAR FCGBP FCRL1 FCRL2 FFAR2 FGF12 FIRRM FIS1 FLNC FLOT1 FOXJ1 FOXL1 FPR2 FRAT1 FRMD4A FSCN2 FSTL3 FUT4 FUT6 FZD10 FZD2 FZD5 FZD7 FZD9 GALNT17 GALNT6 GALNT9 GALR3 GATA2 GBX2 GCNT2 GCNT7 GCSAML GDA GDNF GFRA2 GGN GH2 GIP GIPC3 GJB2 GJB6 GK2 GLI2 GON4L GPR108 GPR17 GPR25 GPR32 GRB7 GRHL2 GSDMD GSE1 GSX2 GTF3A H1-1 H2AC1 H2AJ H2BC1 H2BC13 H3C10 H3C6 HAAO HAS1 HBE1 HBG1 HES3 HNRNPF HOXA1 HOXA5 HOXA6 HOXA7 HOXB1 HOXB3 HOXD1 HOXD3 HPDL HRAS HSD17B1 HSF4 HSPA2 HTR3E IER3 IFNL4 IGF1 IGSF23 IL12RB1 IL23R ITGB2 ITIH1 ITPKA ITPRID1 IZUMO3 JMJD8 KANK2 KAZALD1 KBTBD13 KCNA5 KCNA7 KCND2 KCNG3 KCNJ12 KCNJ4 KDM2A KIF25 KIF4B KIR2DL1 KIR2DL3 KIR2DL4 KIR2DS4 KIR3DL1 KIR3DL2 KIR3DL3 KL KLC3 KLF2 KLF4 KLHL12 KLK1 KLK3 KPNA7 KPRP KREMEN1 KRT38 KRTAP1-5 KRTAP10-5 KRTAP10-6 KRTAP10-7 KRTAP10-8 KRTAP10-9 KRTAP12-4 KRTAP17-1 KRTAP4-6 KRTDAP KYAT3 L3MBTL1 LAIR1 LAIR2 LAMB1 LAMTOR4 LCE1B LCE1F LCE5A LCN10 LCN6 LDHA LEUTX LHX9 LILRA1 LILRA2 LILRA3 LILRA4 LILRA5 LILRA6 LILRB1 LILRB2 LILRB4 LILRB5 LIMS2 LMF1 LMTK1 LPAR2 LRRC25 LRRC56 LTBP2 LTBP4 LTBR LVRN LYPD8 MAG MAL MATCAP1 MATN4 MCEMP1 MCF2L MDFI MED16 MEIOB MEOX2 METTL27 MFF MISP MLNR MMEL1 MMP26 MN1 MOCOS MORC1 MROH2B MRPL43 MRPS17 MS4A12 MS4A14 MS4A15 MS4A3 MS4A7 MSX1 MT1HL1 MTA3 MTSS2 MTUS2 MUC6 MYH1 MYL5 MYO1F MYT1 NAA11 NAALADL1 NACA2 NANOGNB NBEA NCR1 NELFA NHP2 NKG7 NKPD1 NLRP11 NLRP13 NLRP2 NLRP3 NLRP4 NLRP5 NLRP7 NLRP8 NLRP9 NODAL NOSIP NOTCH1 NPAP1 NPC1L1 NPHS1 NPM2 NPY NR3C1 NR4A2 NRTN NXNL1 NXNL2 OBP2B OOSP2 OR11L1 OR13C8 OR1A2 OR1C1 OR1G1 OR1I1 OR1L1 OR1L3 OR1M1 OR1N1 OR2C3 OR2G2 OR2G3 OR2G6 OR2L13 OR2M2 OR2T10 OR2T11 OR2T12 OR2W3 OR2Y1 OR2Z1 OR3A2 OR4D6 OR51B4 OR51I2 OR52E8 OR5AC2 OR5M8 OR6B2 OR6F1 OR6K2 OR6K3 OR6N1 OR6V1 OR7D2 OR7G1 OR7G2 OR8H1 OR9A4 OR9G4 ORM2 OSGIN1 OTX1 OVOL1 OXTR PAX5 PAX6 PAX8 PCDHA10 PCDHA12 PCDHA3 PCDHA6 PCDHA8 PCDHA9 PCDHGA10 PCDHGA11 PCDHGA12 PCDHGA5 PCDHGA6 PCDHGA8 PCDHGB1 PCDHGB3 PCDHGB4 PCDHGB6 PCDHGB7 PCSK4 PDE6B PDGFA PDPN PEPD PFN3 PGGHG PGK2 PHF19 PHOX2A PHOX2B PIGZ PIP5KL1 PIWIL4 PKP3 PLEKHA2 PLK5 PLVAP POLR2E POM121L12 POM121L2 POTEC POTED POTEE POTEF PPP1R13L PPP1R14D PPP2R2A PRAP1 PRDM13 PRDM8 PRDM9 PRLR PROB1 PROCA1 PROP1 PRPH PRR15 PRR18 PRR21 PRR22 PRR5 PRRG2 PRSS16 PRSS57 PRTN3 PSAPL1 PSCA PSG1 PSG11 PSG3 PSG4 PSG5 PSG6 PSG7 PSG8 PSG9 PTCRA PTGER1 PTK6 PTX4 RAB34 RAD51C RAPGEF1 RARG RARRES2 RASL12 RBFOX3 RBM38 RBMXL1 RCN1 RD3L RELB RFPL2 RFPL4A RFPL4AL1 RFX4 RGCC RGPD8 RGS14 RGS20 RIPPLY3 RLN3 RNASE11 RNASE12 RNF212 RNF223 RNF224 RNF225 ROBO3 RPL32 RPP25 RPS7 RRP1 RSPH9 RTKN RUSC1 S100A10 S100A7A S100A8 S1PR4 SACK1F SACK1H SALL3 SATB2 SEC14L5 SEPTIN1 SEPTIN10 SEPTIN9 SERPINA10 SERPINB7 SERPINB9 SFMBT2 SHISA7 SHTN1 SIGIRR SIGLEC11 SIGLEC12 SIGLEC14 SIGLEC16 SIGLEC5 SIGLEC6 SIGLEC9 SKOR1 SLC13A5 SLC15A3 SLC16A11 SLC16A8 SLC22A24 SLC2A4RG SLC30A3 SLC34A1 SLC34A3 SLC35G3 SLC4A8 SLC6A16 SLU7 SNAPC2 SNED1 SNRNP35 SOWAHC SOX10 SOX30 SOX8 SP5 SPATS1 SPMAP2 SPMIP6 SPRR2A SRCIN1 SRD5A2 SRMS STXBP2 SULT2B1 SYNGR3 SYTL1 TACSTD2 TAFA4 TARM1 TAS1R3 TBL3 TBXT TCEA3 TCHH TEKT5 TENM3 TERT TESMIN TEX101 TEX14 TFAP2B TGFBR3L TJP3 TLE2 TM4SF19 TMC4 TMC8 TMEM115 TMEM150B TMEM176A TMEM176B TMEM184A TMEM200B TNF TNFRSF17 TNFRSF18 TNFSF14 TOMM5 TOR4A TOX2 TPM4 TPSAB1 TPSG1 TRH TRIL TRIM5 TRIM58 TRIML1 TRIML2 TRPM2 TRPV5 TTLL10 TUBA3C TWNK TXNRD1 UAP1L1 UGT1A9 UGT3A1 UPK1A UTS2R VAV1 VPS37B VSTM1 WDR90 WHR1 WIPI2 WNT11 WNT2B WNT3 WNT5A WWTR1 ZAN ZAR1 ZFAND2A ZFP64 ZIC4 ZIM3 ZNF256 ZNF257 ZNF276 ZNF445 ZNF492 ZNF57 ZNF572 ZNF595 ZNF716 ZNF718 ZNF735 ZNF77 ZP4 ZPBP2 ZSCAN10
Column: vdae023_suppl_supplementary_table_s3.xlsx-Top_1000_Genes_By_JSD-DIPG-691

Genes (858): ABHD17A ABLIM2 ABR ACAA2 ACSF2 ACSF3 ACTA1 ADAM12 ADAMTS13 ADAMTS5 ADAMTSL2 ADAMTSL3 ADGRA1 ADGRA2 ADGRD2 ADGRG1 ADIRF ADM ADORA2A ADPRHL1 ADRA1A ADRA1D ADRA2A AGAP2 AGAP3 AJM1 AKAP8 ALDH1A2 ALKAL2 ALOX12 ALX1 ALX3 AMH AMIGO3 ANAPC16 ANK1 ANKRD33B ANKRD63 ANKRD65 ANKRD9 ANXA2 ANXA2R AP3B2 APBA2 APBB1 APOD AQP1 AQP5 ARC ARHGAP45 ARHGEF25 ARHGEF7 ARPC1B ARSI ARSJ ARTN ASCC1 ASPG ASS1 ATG16L2 ATOH1 ATP11A ATP2C2 ATXN7L1 B3GALT4 B3GNT5 B3GNT9 BAHCC1 BAIAP2 BAIAP3 BARHL1 BARHL2 BARX2 BCL2L11 BCL6B BEAN1 BEGAIN BIN1 BMP4 BMP7 BNC1 BRD9 C14orf180 C16orf86 C17orf107 C19orf33 C1QL3 C1QL4 C1orf94 CACNA1B CACNA1E CACNA1H CAMKK1 CASP10 CATSPERZ CAVIN1 CAVIN3 CBFA2T3 CCDC8 CCDC85C CCDC88B CCNI2 CCNO CD151 CD248 CD72 CD81 CD8A CDH12 CDH3 CDK2AP1 CEBPA CELF4 CERKL CES4A CFAP251 CFAP298 CFD CHAT CHRD CHRNA4 CHRNB1 CHRNB4 CHTOP CIDEA CIRBP CKM CLASRP CLDN11 CLDN3 CLDN4 CLDN5 CLDN6 CLDN7 CLDN9 CLIC6 CNDP2 CNIH2 CNIH3 CNMD CNN2 CNR1 COL12A1 COL24A1 COL9A3 COLEC11 COLEC12 CORO6 COXFA4L2 CPEB1 CPNE5 CPNE7 CRACDL CRACR2B CRB2 CRIP2 CRIPTO CRMP1 CRTC1 CRYBA2 CTDSP1 CXCL12 CXCR4 CYB5D1 CYBA CYGB CYP26B1 DAO DBN1 DBX1 DCHS2 DDR1 DES DGCR6 DIP2C DLK1 DLX1 DLX5 DLX6 DMRT1 DMRT2 DMRTA2 DMTN DNAAF5 DNAJC22 DNASE1L2 DND1 DNLZ DNMT3A DOC2A DOCK9 DOK4 DOK7 DPRX DPYSL4 DRD4 DSC3 DSP DUSP10 DUSP2 DUSP22 DUSP4 DYNC2I2 EBF3 ECEL1 ECRG4 EDN2 EEF1D EFCC1 EFNA3 EFNA4 EFS EGR3 EIF4E1B ELAVL2 EML2 EMX1 EMX2 EN1 ENC1 ENKD1 ENTPD2 EOMES EPB41L4B EPHX3 EPN1 EPS8L2 ESAM ESR1 ESRP2 ESRRG ETV7 EVA1B EVX2 EXD3 EYA4 EZR F10 FABP5 FAM163A FAM167A FBLN7 FBXL16 FBXL8 FBXO17 FBXO41 FERD3L FEZF1 FEZF2 FGF11 FGF12 FGF8 FLI1 FLNC FLOT1 FOXA2 FOXB1 FOXB2 FOXC1 FOXC2 FOXD3 FOXD4L1 FOXE1 FOXG1 FOXH1 FOXI2 FOXJ1 FOXL1 FRZB FZD1 FZD10 FZD2 FZD5 FZD7 GAD1 GAD2 GAK GALNT16 GALNT3 GALNT6 GALNT9 GALR3 GAREM2 GAS6 GATA2 GATA3 GATA4 GATA6 GBX2 GCM2 GCSAML GDF7 GFI1 GGN GIP GJD3 GLI2 GLTPD2 GMPPA GON4L GPER1 GPR25 GPR62 GPRC5B GREM1 GRHL2 GRIK5 GRIN2C GSC GSE1 GTF2IRD1 GUCY2D H1-1 H2AC16 H3C6 HAND2 HCN1 HCRT HES3 HIC1 HLX HMX1 HMX3 HNF1B HOXA1 HOXA10 HOXA11 HOXA13 HOXA2 HOXA4 HOXA5 HOXA6 HOXA9 HOXB1 HOXB3 HOXB4 HOXB5 HOXB7 HOXB8 HOXC5 HOXD3 HOXD4 HOXD8 HOXD9 HPDL HRCT1 HS3ST3A1 HS3ST3B1 HS3ST4 HS3ST5 HSD11B2 HSF4 HSPA12A HSPA8 HTR1B HTRA4 IBA57 IER3 IFNL4 IGF2BP1 IGF2BP3 IGFBP6 IGFBPL1 IGSF21 IHH IL17REL INPP5F INSYN2A IRF9 IRX2 IRX3 IRX5 ISL1 ISL2 ITGA6 ITGB2 ITPKA ITPR3 ITPRIPL2 JAG2 KAZALD1 KCNA1 KCNA3 KCNA4 KCNC1 KCNC3 KCNC4 KCND2 KCNG1 KCNH3 KCNJ12 KCNS3 KCP KCTD1 KDM2A KIAA1614 KIF12 KIRREL1 KL KLF11 KLF2 KLF4 KLHL35 KREMEN1 KRT19 KRT7 KRT8 KYAT3 L1TD1 LAIR1 LARGE2 LBX1 LBX2 LCN8 LEF1 LEFTY1 LEFTY2 LFNG LHPP LHX1 LHX6 LHX8 LHX9 LILRA1 LILRA2 LILRB1 LILRB4 LIME1 LINGO2 LKAAEAR1 LLGL2 LMF1 LMNA LMX1A LOXL1 LRBA LRRC10B LRRC3B LRSAM1 LRTM2 LSP1 LTBP2 LTBP4 LTC4S LVRN LY6G5C LZTS2 MAB21L2 MAFB MAFG MAFK MAL MAP1LC3A MAP3K11 MAPK11 MBD6 MBP MCF2L MDFI MED16 MED24 MEGF6 MEGF8 MELTF MEOX1 MEOX2 METRNL METTL24 MEX3A MEX3B MFAP2 MGARP MGAT4B MINAR1 MKX MLF2 MLLT6 MLNR MMP25 MN1 MOB2 MOCOS MOV10L1 MS4A14 MS4A3 MS4A7 MT1G MT1H MTA3 MTCL2 MYBBP1A MYRIP NAA38 NAGS NBEA NEUROD1 NEUROG1 NFATC1 NFATC2 NFATC4 NGB NGEF NIBAN2 NKX1-2 NKX2-2 NKX2-4 NKX2-5 NKX2-6 NKX2-8 NKX6-2 NLRP3 NNAT NODAL NOL4L NOTUM NPM2 NPTX2 NPY NR2E1 NR3C1 NR4A1 NR4A2 NR5A1 NR5A2 NRG1 NRN1 NSD1 NTN3 NTN5 NTRK1 NUMBL NXNL2 ONECUT2 OPCML ORAI2 OSBPL2 OSBPL5 OSR2 OTP OTX1 OTX2 OXTR PACSIN1 PAQR4 PAQR6 PARP14 PAX3 PAX5 PAX6 PAX7 PAX8 PAX9 PCBP3 PCDHA8 PCDHA9 PCDHB16 PCDHB3 PCDHGA11 PCDHGA12 PCDHGA5 PCDHGA8 PCDHGB4 PCDHGB5 PCSK9 PDGFA PDGFB PDGFRB PDLIM4 PDX1 PEAR1 PEPD PFN3 PHF19 PHOX2A PHOX2B PIGZ PIK3AP1 PIP5KL1 PITX1 PITX2 PIWIL1 PKP1 PLA2G6 PLEC PLEKHA2 PLEKHG5 PLIN2 PLK5 PNMA8B PNPLA7 PODN POLE POLR2E POU4F1 POU4F2 POU5F1 PPP1R1B PPP1R3G PRAP1 PRCD PRDM12 PRDM14 PRDM16 PRDM6 PRDM8 PRKAG2 PRKCZ PROB1 PROCA1 PRPH PRR15 PRR18 PRRT1 PRRX2 PRTN3 PSG9 PSMD12 PSMG2 PTGER1 PTGER4 PTMS PTPRN2 PTTG1IP PXMP2 RAB34 RABL6 RADIL RAET1G RAPGEF1 RAPGEF3 RARG RARRES2 RASGEF1C RASGRP2 RASL10A RBM24 RBMXL1 RCN1 REXO1 RFLNA RFX4 RFX8 RGMA RGPD8 RGS10 RGS12 RGS20 RILP RIN1 RIPK4 RNF166 RNF207 RNF212 RNF224 RNF225 RNF44 RPL23A RPP25 RPRML RPS7 RSPH6A RTKN RTP5 RUNX1 RUNX2 RUNX3 RUSC1 S100A13 S1PR3 S1PR4 SACK1E SACK1F SAMD11 SATB2 SCN4B SCUBE3 SDC2 SDK1 SECTM1 SEMA4C SEPTIN10 SEPTIN9 SERPINB9 SFMBT2 SFRP1 SHH SHISA2 SHISA3 SHISA6 SHISA7 SHISA8 SHISA9 SHOX2 SHTN1 SIAH3 SIGLEC11 SIM1 SIM2 SIX1 SIX6 SKOR1 SKOR2 SLC13A5 SLC15A3 SLC16A11 SLC16A3 SLC16A8 SLC18A3 SLC19A1 SLC25A10 SLC2A4RG SLC34A3 SLC35D3 SLC44A3 SLC4A8 SLC6A4 SLC9A3 SLFN12 SLIT3 SMIM1 SMIM24 SMTNL2 SNAI1 SNAPC2 SNCB SNTG2 SOCS3 SOWAHA SOWAHC SOX10 SOX14 SOX17 SOX7 SP100 SP6 SP8 SP9 SPAG6 SPIRE1 SPMIP6 SPNS2 SPOCD1 SPOCK2 SPON1 SPON2 SPPL2B SPTBN1 SRD5A2 SREBF1 SSH1 ST3GAL4 ST8SIA2 STAT1 STK25 STK3 STX16 SYNGR3 SYNJ2 SYT6 TACSTD2 TAFA4 TAMALIN TBC1D16 TBC1D24 TBC1D9B TBR1 TBX18 TBX2 TBX3 TBX5 TBXT TC2N TCEA3 TCF7 TEAD3 TENM3 TENT5B TFAP2A TFAP2C TFAP2E TGFBR3L TGIF2 TIGD3 TIGD5 TLCD3B TLE5 TLX2 TLX3 TMC6 TMEM121B TMEM132C TMEM176A TMEM176B TMEM200B TMEM37 TMPRSS2 TNFSF14 TNS1 TOR4A TP73 TRADD TRH TRIL TRIM58 TRIM71 TRIM72 TRIML1 TRIML2 TRPM2 TSPAN18 TTC12 TTLL10 TWIST1 TWIST2 UAP1L1 UBC UBXN6 UCN ULBP1 UNC5D UNCX VAX1 VGLL2 VMO1 VPS37B VSIG2 VSTM2L VSX1 VWA1 WDR97 WFIKKN1 WNK4 WNT10A WNT11 WNT2B WNT3 WNT5A WNT6 WNT7B WRAP73 WT1 WWTR1 XXYLT1 ZAP70 ZAR1 ZBTB18 ZBTB42 ZCCHC14 ZFP64 ZFYVE28 ZIC1 ZIC2 ZIC4 ZIC5 ZMIZ1 ZNF385B ZNF710 ZSCAN10
Column: vdae023_suppl_supplementary_table_s3.xlsx-Top_1000_Genes_By_JSD-DIPG-693

Paper: PMC10926944 (part 1 of 10)
